Paper: PMC4194441
Gene lists read by software from the paper's tables and supplementary files (Rummagene). Names were converted to human gene symbols, whatever the organism studied; row order is not kept.

Column: srep06591-s1.xlsx-Online_Resource_1-Online_Resource_1_The_list_of_differentially_expressed_genes_between_lung_adenocarcinoma_and_squamous_cell_carcinoma
Caption: Supplementary InformationSupplementary File 1
Genes (1175): A2M A2ML1 AADAC AADACL2 ABCA12 ABCA13 ABCA8 ABCC1 ABCC3 ABCC5 ABTB3 ACAD8 ACAP2 ACAT2 ACKR3 ACOT4 ACOX2 ACP6 ACSF2 ACSL5 ACSM3 ACTL6A ACVR1C ADA ADAM12 ADAM23 ADAMDEC1 ADCY10 ADGRD1 ADGRF1 ADGRF5 ADGRG2 ADGRG6 ADGRL3 ADH1B ADH7 ADIRF ADM ADORA2B AFAP1L2 AGR2 AGR3 AGT AHNAK2 AKR1B10 AKR1C1 AKR1C2 AKR1C3 ALDH1A1 ALDH3A1 ALDH7A1 ALG10 ALG10B ALG3 ALOX12 ALOX12B ALPK3 AMIGO2 ANG ANLN ANO1 ANXA1 AOC1 AOC3 AOPEP AP2M1 APOBEC3A APOBEC3B APOH AQP3 AQP5 ARFGEF3 ARHGAP11A ARHGAP29 ARHGAP44 ARHGEF4 ARK2C ARL4D ARRB1 ARSD ARSL ARTN ARX ASCL1 ASPM ASRGL1 ATP11A ATP11B ATP1B3 ATP2B1 ATP6V0A4 ATP6V0E2 AURKB AZGP1 B3GNT5 B3GNT7 B4GALT4 BACH2 BAG4 BBOX1 BCL11A BCL11B BCL2L15 BDH1 BDNF BEAN1 BHMT2 BICD2 BID BIK BIRC5 BLM BLMH BMAL2 BMP5 BMP7 BNC1 BPIFA1 BSPRY BUB1B C12orf56 C12orf75 C16orf89 C1orf116 C1orf210 C21orf91 C4BPA C4BPB C5 C7 C9orf152 CA12 CACNA1B CACNA1D CACNA2D1 CACNA2D2 CACNA2D3 CADM1 CADPS2 CALB1 CALCA CALML3 CALML5 CAMK2N1 CAPN8 CAPNS2 CARD18 CATSPERB CAV2 CBLN2 CBR1 CBR3 CCDC190 CCDC68 CCL11 CCL26 CCNA1 CCNA2 CCNB1 CCNB2 CCNJL CD109 CD302 CD44 CD55 CD9 CDC20 CDC45 CDC6 CDCA2 CDCA3 CDCA4 CDCA5 CDH3 CDK1 CDK5R1 CDK6 CDKN3 CEACAM5 CEACAM6 CEBPG CEL CELSR2 CENPA CENPE CENPH CENPM CENPN CENPW CEP112 CEP152 CEP19 CEP20 CEP55 CEP76 CERS3 CFAP20DC CFAP251 CFI CGN CGNL1 CHAC2 CHEK1 CHGB CHKA CHODL CHRDL1 CHRM3 CHST2 CHST7 CHST9 CIP2A CIT CITED2 CKAP2 CKAP2L CKS2 CLCA2 CLCA4 CLDN1 CLDN2 CLDN20 CLDN23 CLDN3 CLDN8 CLIC6 CLMB CMSS1 CNFN CNGA3 CNTN1 CNTNAP2 COBL COL12A1 COL17A1 COL21A1 COL4A4 COL4A5 COL4A6 COL7A1 COMP COPZ2 COQ3 CORO1C COXFA4L2 CP CPA4 CPAMD8 CPM CPS1 CRABP2 CRACR2B CRCT1 CRIP2 CRLF1 CRYAB CRYM CSRP2 CST6 CSTA CTSE CTSV CXCL14 CXCL17 CXCL2 CXCL6 CXCL8 CXXC5 CYB5R2 CYP26A1 CYP2C18 CYP2S1 CYP4B1 CYP4F11 CYP4F2 CYP4F3 DAAM2 DAPL1 DBF4 DCDC2 DCUN1D1 DDAH1 DDIAS DDIT4L DENND2C DEPDC1 DEPDC1B DEPTOR DGKA DGKH DHCR7 DIP2B DIPK2A DIRAS2 DISP1 DLG1 DLGAP5 DLK1 DLX5 DLX6 DMRT1 DMRT2 DMRT3 DNAH5 DNAJA4 DNAJB1 DNAJB4 DNAJC12 DNAJC19 DNAJC22 DNALI1 DPP4 DPYSL2 DQX1 DRAM1 DRC9 DSC1 DSC2 DSC3 DSCC1 DSG1 DSG2 DSG3 DSP DTL DUOX1 DUOX2 DUSP4 DUSP6 DUSP7 DVL3 DYNLT2B DZIP1 E2F7 ECHDC3 ECT2 EFHD1 EFNA5 EFS EGFL6 EHBP1 EHHADH EID3 EIF4EBP1 EIF5A2 ELF3 ELOVL4 EMB EML1 EML6 EN1 ENC1 ENPP3 ENPP4 ENPP5 EPB41L5 EPCAM EPDR1 EPHB6 ERBB3 ERLN ERP27 ERRFI1 ESYT3 ETNPPL EVA1A EXO1 EXT1 EYA2 F12 FABP5 FAM107B FAM110C FAM117B FAM149A FAM162A FAM174B FAM177A1 FAM184A FAM221A FAM3B FAM43A FANCB FANCE FANCI FAT2 FAXC FBN2 FBP1 FBXO16 FBXO45 FEM1B FEN1 FERMT1 FETUB FEZ1 FGA FGB FGF12 FGFBP1 FGFBP2 FGFR2 FGG FGL1 FJX1 FKBP4 FLRT3 FMO1 FMO5 FNBP1L FOLH1 FOLR1 FOSL1 FOXA1 FOXA2 FOXE1 FOXL2 FOXM1 FOXN1 FRMD5 FRMD6 FSCN1 FST FXR1 FXYD3 FYTTD1 FZD10 FZD6 FZD7 GABRE GABRP GABRR1 GAL GALE GALM GALNT10 GCLC GCLM GCNT3 GDA GDF15 GDPD1 GEN1 GFOD1 GGH GGT1 GGTLC1 GHR GINS3 GJA1 GJB2 GJB3 GJB5 GJB6 GKN2 GLI2 GLTP GMPS GNA14 GNA15 GNAI1 GOLM1 GOLT1A GPAT2 GPC1 GPC3 GPD1L GPNMB GPR137C GPR15LG GPR39 GPR87 GPRC5A GPX2 GRAMD2A GRAMD2B GRB14 GRHL1 GRHL3 GSDMC GSE1 GSTA1 GSTA4 GSTM3 GTF2IRD2 HAL HAS3 HBEGF HDGFL3 HECA HEY1 HGD HILPDA HK2 HLA-DMA HMGCS1 HOPX HOXA1 HOXD1 HOXD10 HOXD11 HPGD HPN HRAS HS3ST3A1 HSD17B1 HSPA4L HSPB1 HTR2B HTR2C ICA1 ICAM1 ICAM4 IFI16 IGF1R IGF2BP2 IGF2BP3 IGFBP2 IGFL1 IGFL2 IGSF11 IGSF9 IL17RB IL1A IL1B IL1R2 IL1RAP IL1RN IL20RA IL20RB IL36G IL36RN IL40 INMT INO80C INTS13 IP6K3 IPPK IRF6 IRX4 IRX5 ITGA2 ITGA3 ITGA6 ITGB8 ITGBL1 IVL IYD JADE1 JAG1 JAKMIP2 JUP KBTBD11 KBTBD12 KCNJ2 KCNK15 KCNK5 KCNN4 KCTD1 KCTD14 KCTD15 KDR KEAP1 KHDC1L KIF11 KIF13B KIF14 KIF18A KIF23 KIT KLF4 KLF5 KLHDC9 KLHL13 KLK10 KLK7 KNL1 KNSTRN KRT1 KRT13 KRT14 KRT15 KRT16 KRT18 KRT23 KRT31 KRT5 KRT6A KRT6B KRT7 KRTAP19-1 KRTDAP KYNU LAMA1 LAMC2 LARP6 LAYN LCE3D LDLRAD3 LGALS4 LGSN LHX2 LIF LIFR LIMCH1 LIPH LLGL2 LMNB2 LMO3 LONRF2 LONRF3 LPAR3 LPCAT1 LPIN2 LRATD1 LRP12 LRP4 LRP8 LRRC31 LRRC4 LRRC75A LRRN4 LSG1 LTB4R LY6D LY6K LYLDT1 LYPD3 LYPD6B MACC1 MAD2L1 MAGEA1 MAGEA11 MAGEA4 MALL MAMDC2 MANEAL MAP1B MAPK6 MARK1 MATN2 MB MBIP MCC MCM10 MCM2 MCM4 ME1 ME3 MED30 MEGF10 MELK MEOX2 METTL8 MFAP5 MFN1 MGAT4A MGLL MGP MICALL1 MIX23 MLLT11 MLPH MMP1 MMP10 MMP3 MMP9 MN1 MND1 MPHOSPH6 MRAP2 MREG MRPL47 MSLN MST1R MT1X MTCL1 MTERF1 MTFR2 MUC1 MUC16 MUCL1 MXD1 MYC MYEF2 MYNN MYO5C NAA50 NAP1L2 NAPSA NBEA NCAPD2 NCAPH NCBP2 NCCRP1 NCK1 NDC80 NDNF NDRG1 NDRG4 NDUFAF4 NDUFB5 NEB NEIL3 NELL2 NFE2L2 NHERF1 NINJ2 NIPAL4 NKAIN2 NKX2-1 NMB NME5 NMNAT2 NMNAT3 NOSTRIN NPL NPM3 NPY1R NR0B1 NR2F1 NR3C2 NRARP NRCAM NRN1 NSG1 NSUN7 NTRK2 NTS NUDT1 NUDT11 NUF2 NUP37 NUSAP1 OCLN ODC1 OIP5 OLFM1 OLFM4 ORC6 OSBPL6 OSTF1 OTULINL OVOL1 P2RY1 P3H2 PADI3 PAEP PAG1 PAK2 PAK5 PARL PARM1 PARPBP PAX6 PBK PBXIP1 PCDH19 PCDHB2 PCP4 PCSK9 PCYT1A PDCD10 PDE9A PDK4 PDLIM4 PDPN PDZK1IP1 PEDS1 PERP PFN2 PGAP1 PGAP4 PGBD5 PGC PGD PGF PGGHG PGM2 PHACTR3 PHGDH PHLDB2 PI3 PIGR PIGX PIK3CA PIR PITX1 PKP1 PLA1A PLA2G10 PLA2G1B PLA2G4A PLA2R1 PLAAT1 PLAAT3 PLD1 PLEKHB1 PLEKHS1 PLP2 PLS1 PLXND1 PMAIP1 PNMA2 POLE3 POLQ PON2 PON3 POPDC3 PPIF PPP1R14A PPP1R14C PPP1R14D PPP1R1B PPP1R3C PPP1R9A PPP4R4 PRC1 PRDM13 PRIMA1 PRKX PRNP PRR15L PRR9 PRRG4 PRSS8 PSAT1 PSMD2 PTDSS1 PTGFRN PTGR1 PTH2R PTHLH PTN PTPN13 PTPRZ1 PTTG1 PYROXD2 QPCT QPRT RAB17 RAB38 RAB3B RAB6B RAD51 RAD51AP1 RAD54B RADX RANBP1 RAP1GAP RAP2B RAPGEFL1 RAPH1 RASD1 RASSF9 RBP1 RBPMS REPS1 RFC4 RFC5 RGMA RGN RGS17 RGS20 RHCG RHOBTB2 RHOBTB3 RHOU RHOV RHPN2 RIMS2 RNASE1 RNASE7 RND1 RND3 RNF152 RNF168 RNF217 ROR1 RORC RPH3AL RPL22L1 RPL39L RPS4Y1 RPS6KA2 RPTN RRM2 RSRC1 RYR3 S100A12 S100A2 S100A7 S100A7A S100A8 S100A9 S100P SACK1B SACK1C SACK1D SACK1F SAMD9 SBK1 SBSN SCEL SCGB2A1 SCGB3A1 SCGB3A2 SCIN SCN7A SCN9A SCNN1B SCNN1G SELE SELENBP1 SELENOI SEMA6D SENP2 SENP5 SERPINA1 SERPINB13 SERPINB2 SERPINB3 SERPINB4 SERPINB5 SERPINB7 SERPINE2 SERPINI1 SESN3 SFN SFRP2 SFTA2 SFTPA2 SFTPB SFTPC SFTPD SGK1 SGMS2 SH3BGRL2 SH3BP1 SH3GL3 SH3RF2 SHCBP1 SHE SHISA2 SHOX2 SHROOM3 SIAH2 SKA1 SKP2 SLAIN1 SLC12A6 SLC16A1 SLC16A4 SLC1A6 SLC20A2 SLC22A3 SLC26A9 SLC28A3 SLC2A1 SLC2A12 SLC34A2 SLC35G1 SLC38A1 SLC41A2 SLC43A3 SLC44A3 SLC44A4 SLC60A1 SLC6A15 SLC6A8 SLC7A11 SLC7A5 SLC7A8 SLC9A9 SLCO1A2 SLCO1B3 SLCO2A1 SLCO3A1 SLFN13 SMARCA1 SMC2 SMC4 SMPDL3B SNAI2 SNAPC1 SNCA SNCAIP SNRPD1 SNTB1 SNX31 SORBS2 SOST SOSTDC1 SOWAHC SOX15 SOX2 SOX7 SP5 SPAST SPC25 SPDEF SPHK1 SPINK1 SPOCK1 SPRR1A SPRR1B SPRR2A SPRR2G SPRR3 SQLE ST3GAL5 ST6GALNAC1 ST6GALNAC2 STAR STARD5 STC2 STEAP1 STEAP1B STEAP4 STK32A STON2 SULF2 SULT1C2 SUSD2 SUSD4 SVIP SYNE4 SYPL1 SYT17 SYTL2 TAF4B TBC1D30 TBCCD1 TBPL1 TC2N TCEA3 TCF21 TCHH TCIM TDO2 TDRD10 TDRD9 TDRKH TENM2 TENM4 TESC TESK2 TEX10 TFAP2A TFAP2C TFF1 TFF3 TFPI TFPI2 TFRC TGM1 TGM2 THBD TIAM1 TJP3 TLCD3A TLE2 TM4SF4 TMC4 TMC5 TMED6 TMEM100 TMEM116 TMEM117 TMEM125 TMEM14A TMEM154 TMEM158 TMEM163 TMEM17 TMEM170B TMEM178A TMEM213 TMEM38B TMEM40 TMEM45A TMEM45B TMEM61 TMEM79 TMPRSS11B TMPRSS11D TMPRSS11E TMPRSS2 TMPRSS3 TMPRSS4 TMTC1 TMTC3 TNC TNFAIP6 TNFSF10 TNNC1 TOX3 TP53AIP1 TP63 TPD52L1 TPRG1 TPX2 TREM1 TRIM29 TRIM59 TRIM7 TRIP13 TRNP1 TSHZ2 TSLP TSPAN12 TSPAN13 TSPAN18 TSPAN7 TSPAN8 TTK TTLL12 TUBB6 TWIST1 TXN UBE2C UBE2S UBXN7 UCHL1 UCK2 UGT1A8 UGT8 ULBP2 UMODL1 UNC13B UNC5CL UPK1B USP31 UST VAMP5 VANGL2 VASN VEPH1 VSNL1 VSTM2L WASF1 WDR53 WDR72 WFDC5 WIF1 WNT2B WNT5A WSB1 XKRX XXYLT1 YBX3 YEATS2 ZBED2 ZBTB10 ZBTB16 ZC3H8 ZDBF2 ZIC2 ZMAT1 ZNF239 ZNF320 ZNF367 ZNF415 ZNF43 ZNF608 ZNF610 ZNF639 ZNF682 ZNF703 ZNF750 ZNF770 ZNF880 ZSCAN16 ZSWIM5 ZWILCH
